Source: Rummagene, which extracts columns of genes from supplementary tables. Genes are given as human symbols even where the study used another organism, and not in the table's order.

Genes (5): CYP1A2 CYP2C19 CYP2C9 CYP2D6 CYP3A4
Column: v1.xml-Table_7-CYP450_Enzymes

Paper: PMC13538323
